Source: Rummagene, which extracts columns of genes from supplementary tables. Genes are given as human symbols even where the study used another organism, and not in the table's order.

Genes (45): MYO16 JAZF1 CD34 LPP DNAH11 IFNL3 RORA PTPRD TBCE ZFAND6 KCNH2 ELMO1 PAX5 WWOX CR1L ZFHX3 ZMAT4 MTARC1 ARL15 PCSK1 SLC22A4 TRAM1L1 SFMBT2 ABCA8 INHBB KLKB1 KCNJ11 RUNX1 LARGE1 ZNF648 LMO1 UBASH3A TCF7L2 PRC1 CPS1 GLIS3 RAF1 TRIB1 ENPEP LRP1B PDX1 CYP26A1 CACNB2 CMIP LYPLAL1
Column: pone.0071203.s005.xlsx-TableS4-Unnamed_1
Caption: of the eight traits studied here and 49 each associated with a related trait (**Table S4**)  Local interactions tag GWAS loci identified from external studies of the same or highly related traits.(XLSX)  Click here for additional data file

Paper: PMC3733963
